Paper: PMC6873289
Source: Rummagene, which extracts columns of genes from supplementary tables. Genes are given as human symbols even where the study used another organism, and not in the table's order.

Column: Data_Sheet_1.CSV--Gene_name
Caption: In CSF and plasma samples, 1,960 and 735 proteins were annotated (as shown in **Data Sheets S1**)  Proteomics information for identification  Click here for additional data file
Genes (493): EFEMP1 TBXT SERPING1 COL1A1 NELL2 ORM1 EXT2 TTR CA2 FGB APOM APOC2 NPC2 RAP1A GAPDH PYGL AFP FAM3C GLO1 MEGF10 EEF2 FBLN1 GRN OLFM1 AKR1E2 FOLR1 ARPC3 AGA TBC1D8 APOC3 NECTIN3 IL6ST PGK1 NUDC CFB MRC2 AHSP ALDH9A1 PLXDC1 CFI MAN1A1 PLXND1 MFAP5 DBR1 FCN2 SBSN PRDX2 AK2 FAH KCTD12 EXTL2 ANGPTL6 CCL2 NME2 OLFML3 MASP1 DRG1 ADGRG2 RPS3 TKFC ANKHD1 CHAD TGFBR3 APCS HEBP1 CPN1 KRT5 AOC3 DPEP2 F5 CLCA1 QSOX1 SERPINA1 ST13 DAG1 PSMA2 FLG2 APOA1 EMILIN3 CUTA TG PSAP YWHAZ SLC38A10 MIF TCN1 ATIC TFRC GALNT5 C2 NEO1 TGFBI C6 LCP1 CARMIL1 C3 C1QTNF3 HP CFP COL15A1 TALDO1 CTSA RPS16 SERPINE1 PCDH12 IGFBP6 PHGDH LRG1 SORT1 APOC4 MARF1 PEPD LTF PRDX5 COL11A2 CRYL1 OLFM2 F10 NQO1 FABP5 TST IGFBP1 EEF1G APOA4 PGAM1 POSTN RCN2 CP SOD1 DPYS PRDX3 HMCN2 VTN LGALS2 ENO3 GLOD4 GSN CDH6 SORD LGALS1 RBP2 DOP1A CPN2 LECT2 TPM4 HGFAC DSG2 ACE BPIFA1 NPM1 CNTN3 SPARCL1 C4BPA S100G COMP C8A AHSG CNTN4 HABP2 PKM SNCG FLT4 PTK7 RPS3A CST6 AFM RPS5 FUCA2 SOD3 ALPK1 CTSB SLC3A2 PTPRG ITIH3 TUBA4A ASPN CKB AMBN GSTZ1 CUL1 C4A COL14A1 CAT CD44 COL1A2 MDH1 COL6A3 CDH16 DPYD CFL1 COL11A1 NID2 B4GAT1 SERPINA5 ABI3BP HNRNPA1 FCN1 ALDH1A1 PTGDS BMP1 SERPIND1 GC CLSTN1 PCK1 EPHB1 AKR7A2 CHL1 PAM CTSD COL6A1 PLG LTA4H APOF LCN2 FGL1 OMD EZR ANXA2 RPLP0 CD93 SELL ADGRL4 CSF1R SYMPK PROS1 ZBTB37 F2 CLU LUM LCAT MPZL1 GSS ANPEP MMP2 SERPINF1 MMRN2 ERAP1 BPIFB1 APOE EXT1 ME1 CTSL SLC4A1 HBB LAMC1 CD5L B4GALT1 PI16 TAGLN2 CDC42 DSP CPS1 SPTB FGL2 ATP5F1B CHGA PGLYRP2 HSPA2 THBS1 CRP PCOLCE VWF ITIH1 DPP4 PARK7 KRT1 PXDN ENO1 TMSB10 LSAMP HPX CDH11 FBLN5 VASN C7 VCAM1 PCBD1 PRAP1 SLC25A6 PGD ANXA1 MYL6 CAND1 LBP FKBP4 THBS3 DKK3 CAP1 CNDP2 SYNE2 MYOC FBP1 UBA1 C1QB TBC1D25 PIGR PROCR CD109 RAB7A RECK OIT3 PSMA1 CKM HSPA5 SERPINF2 SRGN LGALS7 GPI SEMA7A IGFBP4 MSTN CDH1 ALB ACY1 CA1 CLEC11A NRCAM HRG C4BPB IGDCC4 HSP90AA1 NUCB1 CACNA2D1 SPP2 SERPINB1 LOX SERPINA11 FETUB LDHB CDH5 MST1 COPA F9 COL9A2 LGMN FN1 SAA4 ATP5F1A ADAMTS13 PROC PRDX6 PGM1 CFH RNASE4 LTBP2 COL2A1 NCAM1 RETN COL9A1 GOT1 HBE1 AMBP HEG1 ROBO4 FMOD BLVRB IGFBP2 CDH17 RPLP2 PTPRU F13A1 VIM A2M RIDA CENPE SCRG1 FABP1 IGF2R TF DSPP COLEC11 ECM1 C1QC ADAMTSL4 PRIM1 SCG3 IGF2 SPP1 ENPP2 MAN2A1 PLTP PCSK9 GPLD1 CHI3L1 OAF FAP KYAT3 KNG1 ACO1 MCAM CSPG4 CILP2 KLKB1 CD14 MET CRYZ HSPG2 ICAM1 AZGP1 CPB2 CST3 HINT1 UGP2 FGFR1 IGFBP5 SPR EPHB4 PRG4 C8B SGSH PCYOX1 VDAC1 C9 ATOX1 ICAM2 SNRPD3 PEBP1 VCL AKR1A1 GSTO1 HSPB1 RPL6 TXNDC17 TUBA1A IL1RN XDH SERPINA7 APOA2 LGALS3 XPNPEP1 ITGB1 MGP F13B ACTB C1R ACAN ADAMTS1 WFIKKN2 CLEC3B F12 MYH9 RBP4 PSORS1C2 ITIH4 COL3A1 DMP1 LDHA SMPD1 PECAM1 SERPINC1 IFI30 TPI1 DSG1 PGLYRP1 ITIH2 LAMB1 RPL14 AGT LYZ TGM2 CHST3 CDH2 CALR C1QA NRP1 TNXB COL5A3 PTPRS MRC1 A1BG PFN1 COL18A1 MYOM1 CD55 HYI EIF5A CFD GDF2 FGA ITGA2 C5 ART3 PRDX1 AKR1C4 F8 GRHPR MB DDT PSMA5 LRP1 PEAR1 TNC RCN3

Column: Data_Sheet_2.CSV--Unnamed_108
Caption: samples, 1,960 and 735 proteins were annotated (as shown in Data Sheets S1 and **S2**)  Click here for additional data file
Genes (1488): EIF3A NCF1 IGSF1 POSTN FLG2 OXSR1 DNAJC3 IMPDH2 RNASE1 C1QB IGBP1 HBB ALDH4A1 TYRO3 DNAJC13 FMNL2 LAMP5 RNH1 G6PD FLNC CAT MASP1 PRXL2A HMGB1 NDUFS3 IGFBP5 COL19A1 ENO3 OMD PSMG1 TPTE2 NTRK2 RAD23B HNRNPF TUBB4A CACNA2D3 RPL10A ADAM23 OTUB1 FAIM2 C1QA TGM2 MAPK14 FRAS1 ITM2B COPS2 AIP NEGR1 RPL7 NXPH1 RPS3A TMED10 LYZ C3 C2 LRIG1 CALD1 NRBP1 GLO1 NUDC HSPA13 GALNT7 ARF5 HDGF DLK2 FAM114A2 FARSA OLFML2A PAFAH1B2 SNRPF TBCB VPS29 SNCA HSPA4 CHMP1A FLOT1 PODXL2 REEP2 C7 IL18BP CNTD1 RBMX DNM2 RPS4X PTGFRN PXDN TF ALDH7A1 EFEMP1 DCN HEXA IQCJ-SCHIP1 CCL8 COPA QPCT RPL24 FABP5 CST3 EDF1 GPX7 CNTN3 PRAP1 ATL3 OMG DHX9 GNPTAB LAMA4 PSMD12 RPL21 NAXE EFTUD2 GABARAP OLFM1 PTPRS H1-10 CACHD1 TMOD3 F12 GALNT15 TBC1D8 C4A LCN2 VSTM2A PSMA2 ATP5F1D MANF MCAM PTPRG TGFBR3 SRPX CSTF2 IGLON5 MPZL1 AVP CHRD ESYT1 CCT3 ACTB IGF2BP2 PCDH8 TAGLN RPL4 CNTN5 SEMA6C ACAN TPM2 ALOX15 LMNA ARAP1 LRP11 S100A9 SYNCRIP TRIM23 ALDH9A1 HSPE1 RAP1A CFP RELT RPS10 MSN GSTO1 NME1 CGREF1 A2M DPP7 DAZAP1 SLC5A5 RPL11 COL2A1 GRN VCL CNN2 ARF1 FUS CACYBP ARPP19 SPARCL1 FLT4 PTPRR CACNA2D1 ANXA4 GALP SERPINA5 PSMD1 MATN4 PIR NDUFV1 STX12 CRP ITIH3 MACROH2A1 NRIP2 ADAM10 PLXND1 UCHL1 XPNPEP1 MARCKS FBP1 FN1 BCHE RAC2 APLP2 KIAA0319 LUZP4 PDCD5 ADAMTS1 AP2A2 NASP NRXN1 TPST1 REEP5 DHRS4 S100B RPS5 FLRT3 RPRD1B CMBL TNXB RTRAF ACY1 CTNNA1 HNRNPD MYO1C HK3 GLTP PSMD14 CETN2 MAT2A ATP5MF BAG5 GNPDA2 SEMA4C TAC3 PTBP1 SNX9 RRAS NRXN2 ME1 NICOL1 CD59 PCYOX1 COX17 FRZB CPN1 SDF4 PUDP CD55 MAN1A1 SERPING1 PSAT1 EPHA5 SELENOP PRDX5 PPP2R5C CADM3 CNNM3 SERPINC1 COL5A2 ARPC4 WARS1 RCN2 LOXL1 SLC3A2 CNN3 FUCA2 PDYN TRA2B PRDX1 EEF1A1 HS6ST2 F5 HSPD1 CLEC3B UACA COPB2 LHPP TBXT DCLK1 SNRPD2 IFI30 ANXA2 UQCRFS1 COX5A CAPG FBLN7 CFL1 FKBP5 APCS OSTF1 NIBAN2 BUB3 LGALS1 OLFML2B SF1 DYNLL1 TPPP3 HSPA9 PDHB S100A6 CFI EFHD2 NTS HNRNPH1 FABP7 PFDN1 CKM PLXDC1 NPM1 TUBB2B ADAM22 IGFBPL1 MRC2 PCDHB5 TMPO SPTA1 ARPC5 GCLC EIF6 DENND2C ORM1 PTPRD YIPF3 KANK1 CST6 CCL19 ECM2 TUBB APOA2 SEPHS1 COMP MMP2 LAMB1 PA2G4 APP CCL2 KHSRP RND3 TXN2 CILP2 IFIT1 ADAMTS13 EHD2 LXN ACE OLFM2 AGMAT RNF13 WIPF1 PPP1CA AZGP1 STRAP DIPK2B PCDH1 RECQL C8A FOLR1 CD4 HCLS1 TMEM132B CD200 RPL38 CDH6 PJA1 DCUN1D1 TCN1 CAND1 PKM GUSB DDI2 PLOD1 LSM3 IDS FAP PTPA LY6H CD248 PLD3 CFD MINPP1 SUSD5 NOSTRIN KRT14 HNRNPK MST1 IPO9 CYTL1 NHERF2 ANXA7 SETD7 CD99L2 AIDA SMOC1 THBS1 HADHB CPE FKBP10 FAT1 THBS3 SERBP1 CCT8 VSIG4 EIF5A CLU CSTF2T NFASC COL3A1 PRDX3 RARRES2 RPL9 RCN3 FIS1 SND1 ARL1 CD93 FGA VWF COL18A1 KGD4 ANKFY1 PPP1R9B CTSG SCG3 TRIP6 KYAT3 APOC3 HAPLN3 AOC3 EFHD1 TXNL1 GRIA4 UBE2N DYNLT1 FETUB MYLK ENOSF1 GALM MATR3 PNP PAPPA2 BMP6 CAPZA1 GM2A CLEC11A CDH7 RPL5 TMEM132C SEZ6L CNTNAP4 MGP CSF1 CDC37 CKB EIF3H TKFC PAFAH1B1 PSAP EXT1 RPS12 IL1RN SKIC8 SLITRK1 APOM FAT2 ARSA CIRBP GPC1 RPL23A TMEM109 RPS17 ASAH1 SLITRK5 AHSG AK1 KPNB1 HNRNPR NDUFA5 SPOCK3 PDLIM5 ADAMTS2 PFDN2 DKK3 THEMIS2 BPHL PEF1 AKR1B1 PSIP1 PCDHAC2 ABRACL PSMA4 ACOT6 ALCAM CDH5 SORBS2 IDH3A DYNC1LI1 ACSF2 CLSTN1 EPB42 GBA1 BCAN SERPINB9 CLSTN2 ELANE KIAA1549L PCOLCE NID2 CNOT12 FERMT2 TPM4 CNDP2 ALDH1A2 ITIH4 DBR1 CTSS APOC2 EXTL2 MAB21L3 SNRPA F10 APOE CFH IGF2R TAGLN2 ADAMTS4 PARP1 APBB1IP CDH4 MDH1 IPO5 IGFBP4 PRKG1 GFRA2 PRRT3 GART COL1A2 DMTN NCF2 PYGL ALDH1A1 SUCLG1 EPB41 RPL3 NDUFAB1 KATNAL2 VAT1 VIM IGF2 LRRC4B PGD B4GALT5 PPA1 PCBP1 HSP90B1 CA1 SLC2A1 ACVR1B POGLUT1 B3GALNT1 HPX CZIB DKC1 LGALS3 TPM3 HNRNPL LIPG HNRNPM CALY YWHAG AHCY TPT1 TCP1 GAPDH B3GAT3 PDAP1 CRISPLD1 FMOD CRH PCNA YAP1 TAFA1 FABP3 HSD11B1 BCAS2 HRC DNAJB1 PITHD1 CD14 RPS25 B4GALT1 EFNA5 CDH2 CHST1 S100A8 DDOST PPP1R14A SLC12A2 RAN COCH GALNT2 HRG HNRNPU GMDS LRG1 PEA15 NPTXR COPS4 LCAT KIT ATOX1 SEMA6A ANK1 PFN1 DPEP2 CALU SCUBE1 TMED9 FKBP9 ILF3 CALCB ASAP2 IQGAP1 ERAP1 CASP6 COL5A3 DBI NLGN3 RBP4 RPS6 TWSG1 SEMA6D NIBAN1 IDH1 MMP9 GNPTG STMN1 DCTN1 PAMR1 ST3GAL1 CPB2 CRYAB CALB2 CCDC126 PIK3IP1 IFIT3 CAMK1 HPRT1 GYG1 FKBP2 THOP1 PLG LMNB2 CDH15 SGCE ADPGK CDH11 C8B MLEC SNX5 VDAC1 CENPE TRH NDUFV2 POGLUT3 RAB7A PFDN5 LOX VPS35 RPL23 VGF NIT2 RGMA SSR1 GGT1 IGFBP3 SNRPD1 HBEGF ENPP2 CAPN2 FGL2 CSRP2 HNRNPA0 VSTM2B ACTR2 RPIA MRI1 AP1B1 PKLR ROBO2 PPP1R1B MYH9 B4GALT3 CPXM1 PHPT1 UBE2L3 LMNB1 GOT2 SEMA3F RTN4R INPP1 FH EEF1G ARPC3 LSAMP PCDHGC5 FBLN1 CRYM CHAD SRRT TPI1 CYRIB SAA4 FAM20A DEK GPX1 NRCAM DBNL PCDH17 CXCL12 SRSF1 ASPA ISG15 VARS1 OLFML3 SORT1 ARHGAP1 CASP3 HYOU1 SORCS1 SLC25A6 FAT3 RPL6 TTR DHX15 SRGN RPL7A LBP AFM RECK BAX EIF1 L1CAM PGLYRP1 PROS1 PLPBP EFNA2 GANAB KLC1 TMSB10 NID1 ALDH2 SLC4A1 CAPNS1 NECTIN3 TSTD1 ARPC1A C9 CRELD1 EWSR1 HSPB1 COTL1 EFEMP2 ENO2 RDX SCG5 MAT2B MSRB3 SERPINE2 BGN RAC1 APLP1 COL9A1 ADD1 PSME2 PICALM MATN1 CHRDL1 FAM151B PCBP2 EFNA1 DRAXIN TUBA1A CHGB SPP2 SMPD1 ENO1 UBAP2L CD5L NAP1L1 TNFRSF1B PLS3 PFDN4 VBP1 OAS1 SERPINA1 RRBP1 RPL17 WDFY4 YWHAH PCDH12 CSF1R SCCPDH YWHAZ FBN1 CCT5 DBN1 DDB1 PGAM1 PCSK1 SDHA LDHA BPNT2 CAMK2D AHSP TXNDC12 NPEPPS BMP1 DERA VWA1 LASP1 NAP1L4 ADM PHB2 DSG1 RPS28 ACAT2 RPS8 C5 PRELP EEF1B2 PPP2R1A ETFA NTNG1 GFRA3 QSOX1 MAP4 CDH20 ATG3 OAS2 DPYD SOD1 C1QTNF4 LRPAP1 ANP32B CAP1 LCP1 PLTP MATN3 SYAP1 EEF2 PYGB COL4A1 PRSS35 PIN1 UNC5B HNRNPC RPS20 FGFR1 SEL1L MGAT2 PSMB1 SEMA7A UBA1 ST13 PAICS PDLIM3 C1QC LAMC1 SELENBP1 COX5B OLA1 VKORC1 RAB5B PTPRN2 ERP29 PRTN3 SNRPD3 EZR APEX1 PTPRZ1 HNRNPUL2 MPO KCTD12 GRB2 COMT PTK7 SLC38A10 HEXB HMGB2 PPP1CB AGT DLD HSPG2 COL6A3 PPIL3 PPM1A PDGFA C4BPA GALNT18 BSG HBZ CHST3 SELL ERP44 ARPC1B HSD17B10 PTGDS COL14A1 GBP1 EPHA7 TAPBP PLOD3 KAZALD1 LTF EPRS1 HSPA5 SH3GLB1 KRT77 EPYC NRXN3 MAPT CKAP4 PLOD2 CNN1 SH3GLB2 HAPLN1 TPD52 PRKACA PARK7 HBM CTNND1 ACYP1 EPHA4 RPL19 PSMC6 HYI QDPR CTSD HADH CORO1B PCSK1N CPSF7 SPR LUZP2 GGT5 A1BG CSPG4 DDAH1 ADGRG1 RBM3 OAF PEPD ASPN HGFAC SERPINA7 CDH1 F2 IAH1 PLBD2 NDUFS1 ZYX ENTPD6 PGLYRP2 VCAN CTSH PPP1R7 EFNB2 HNRNPA2B1 CNPY2 GSN MMP15 DYNLRB1 TBCA PGAM2 B4GAT1 CHL1 LSM2 ECI1 CCDC6 TMED7 MYL6 COPE CCT4 RPL18 SLITRK6 ENAH PRDX2 CPD WFIKKN2 COL21A1 CNTN4 F13A1 RHOG LANCL1 ACAA2 NUCB1 ACTR3 BABAM2 PSPH HINT1 ADH5 NLGN2 IGDCC4 CA2 NLGN4X GET3 NIN RPL13 ATP5F1B SERPINF2 C1R TXNDC17 PGK1 FKBP4 ADA CANX IGFBP2 HEBP1 PLEK SERPINB10 PRKAR1A PEBP1 GOT1 PSMD2 MYRF TST SDHB LFNG KLKB1 DCPS COPG2 COL1A1 SSR4 CRKL CADM4 ABCE1 IGFBP6 YWHAQ CBLN4 PTPRK EIF4A2 COPG1 LRP1 RPL14 PSMA5 GNAS VTN PCMT1 GAP43 CBX1 ELF3 PTPRU TFRC OPTN ARCN1 RAB10 NME2 RPS29 PECAM1 RAB5C DAD1 PRKCSH ATP5F1A HYPK IGSF21 TSLIG3B SPTB DPYSL5 SCG2 CSTB MAN1C1 DHDH ADD3 EIF4H ABCA8 MAPK1IP1L LDB3 BIN1 ANXA11 AMBN NXN G3BP1 FREM2 F13B ECHDC1 ADK RCSD1 RIDA SH3BGRL FDPS CTSA TUBB3 ARPC2 GLUD1 CPN2 GC HNRNPAB CP TUBA4A ATP6V1G2 GPI MMP8 NDRG2 ANXA5 PTN RORA PDCD4 ITM2C MFAP2 EML4 ESD CANT1 FCN2 TMEFF1 C1QTNF3 FERMT3 FAM20C SOD3 CHGA PGM2 IL6ST ROBO4 NPY KNG1 NME3 DPYSL2 CREG1 MTIF2 NPC2 F8 AARS1 LAMB2 MFAP5 LUM DSG2 FUCA1 PTPRN GDI1 TGFBI AKR7A2 BOLA3 CRABP1 AK2 NAXD LTBP1 TUFM CAVIN2 ARRB1 RPS13 RELN HEG1 DDX17 FJX1 EMILIN3 UROD GLOD4 BAG3 MIF ECRG4 PI16 TMEM132A ATP5PO COPB1 SOD2 HSP90AB1 ADI1 ST6GAL2 NAGA BCAM LAMP1 ADGRL1 TNC HTRA1 MAN2A1 ERH RTN4 ITIH2 ALB CYB5R3 RPLP2 ART3 FBLIM1 LINGO1 PRSS23 RPL22 HS6ST1 CLIC1 UGP2 NRP1 CTSC ACAT1 EXT2 PPFIBP1 ERO1A MYOM1 CAVIN3 HABP2 RUVBL1 SPRING1 GNS NENF FHL5 EPHB2 NCAM1 PGRMC2 OSMR CDC42EP4 CDH9 PCYOX1L CORO1A CAPRIN1 ADAMTS3 AP1M1 ITGA2 NUCB2 MAPRE1 NTRK3 STAT1 POMGNT1 TWF2 STC2 HK1 CCT2 DYNLL2 COPZ1 CPNE1 NBR1 GALNS FUBP1 APOA4 CLTC ACTA2 EIF4A1 LMAN2 IGFBP1 TNR FCN1 CALR H1-5 COXFA4 CDHR1 RPL30 LGMN DNAJA1 UQCRC1 CARHSP1 LAMTOR3 GALNT10 USP5 ACTN2 OAT ARL3 ATP5MK IPO7 NSFL1C PLA1A SERPINH1 CHI3L1 PSME1 FBLN5 TPP1 PURA SBSN LAMP2 HSPA12B SEZ6L2 NT5C2 SERPINB1 GPLD1 PSMD6 MTHFD1 PRKAR2A FGB TCEA1 PGLS FAM3C PSMD9 HMSD RPS16 LTA4H AIF1 SPP1 ARF4 NEXN SNRPG SPON1 MYL1 PARVA EEF1E1 NEDD8 CTSL FHL2 C6 CDC42 HSP90AA1 ABHD14A LRRTM2 CBX3 GPR37 HP SET RPS7 ASRGL1 HP1BP3 FAF1 CYB5A COX6A1 PACSIN2 GALK1 CRYL1 RNASE4 RPS21 SERPIND1 PTGIS APEH ACO1 YWHAB PAM RPN1 PDIA4 PCSK9 AKR1A1 AFP GAL PROCR EPHB4 CD109 SORBS1 ICAM5 COL4A2 ROBO1 CAPN1 PNOC MFGE8 TIMP3 APC2 SYNPO2 HSPA2 MYL9 CD177 CUTA GDA SRSF7 SNX2 CFB CADM2 ZBTB37 COL6A1 ATP6V1B2 NHLRC2 RETN FABP4 ANXA6 EIF3G MAN2A2 GDF11 MRC1 NCF4 GLRX3 RPS3 ILF2 NTM IMPA1 PRDX4 NPPC COL11A1 RPSA HOOK3 CHST15 CASP8AP2 ADAM19 RANBP1 SCRG1 RBP1 MSTN DOP1A IGSF8 AP2S1 MAP1B ANXA1 CCK S100A12 NACA FAH DSC3 ACHE NLGN1 NES SNRPE COL11A2 SERPINF1 CTSB HNRNPA3 DES NQO1 HNRNPA1 LRRN1 NQO2 NDRG1 HINT2 PTPN6 PREP ECM1 NEO1 CRHBP EIF4A3 ALDOC AKAP12 NPC1 NEBL MYH11 BPIFA1 ARHGDIB NELL2 CSRP1 SERPINI1 ILK SNCG PGM1 MMP14 AP2A1 VCAM1 PSMC3 GLB1L PSMC5 SF3A1 ADAMTSL2 CLSTN3 MSMB PSMD11 MMP17 SERPINE1 CD44 RIMOC1 SLITRK4 STRN CRTAC1 IGFBP7 ADAMTS8 RACK1 MYH10 LDHB PALLD BTF3 APOA1 DSTN MYO1F TPK1 ANP32A AMBP CSF2RA TIMP1 OLFML1 HS6ST3 MMRN2 BLVRB SLC25A3 SEMA3G EDN3 FGFR2 ATP5ME ITIH1 AEBP1 ENTHD1 PGRMC1 RAB8B RPLP0 SLC39A6 EGFLAM TUBB4B ABI3BP PROC GDI2 DAG1 VASN CDH10 AHNAK LANCL2 C16orf89 F9 SVIL CST8 ATP6V1A PRP4K SSB GALNT1 PRDX6 TLN1 TMSB15A
